Paper: PMC5314489
Gene lists read by software from the paper's tables and supplementary files (Rummagene). Names were converted to human gene symbols, whatever the organism studied; row order is not kept.

Column: proteomes-01-00003-s004.xlsx-PPIase_gene_symbol-Symbol_from_nomenclature_authority
Caption: Click here for additional data file
Genes (31): PPIAL4G PPIH FKBP1A PPIF FKBP9 PPIC FKBP2 FKBP14 FKBP6 FKBP8 PPIL3 FKBP1B FKBP4 FKBP11 FKBP7 PPIB PPIAL4C PPIL2 PPIAL4A FKBP3 PPIE FKBP5 PIN1 PIN4 PPIL4 PPIG FKBP10 PPIL6 PPID CWC27 PPIA

Column: proteomes-01-00003.nxml--HUMAN_GENE_ACRONYM
Genes (19): B3GALT2 KCNIP4 PPP3R1 CREB1 GRIN1 CALM1 CACNA1I PSEN1 VDR KCNIP3 TSHR PSEN2 CACNA1H GRK6 NKX2-1 UBE2I DLG4 CREM GRK2
